Paper: PMC7993858
Gene lists read by software from the paper's tables and supplementary files (Rummagene). Names were converted to human gene symbols, whatever the organism studied; row order is not kept.

Column: 12985_2021_Article_1486.nxml--Gene
Caption: six chromosomes were genotyped. Genetic data of the SNPs analyzed are shown in Table **1**  Genetic data of the SNPs analyzedRPAINFCGR2AMBL-2CD55UnknownTNF-αC1QBPIL-10
Genes (5): CD55 C1QBP FCGR2A RPAIN IL10
